Source: Rummagene, which extracts columns of genes from supplementary tables. Genes are given as human symbols even where the study used another organism, and not in the table's order.

Genes (967): DNAH3 PI3 DPP10 PI16 C16orf89 ANGPT2 KRT6C DLEC1 MSR1 PALLD CFAP126 CCN4 CCDC78 MYBL2 MYOM3 TUBA4B S100P MIB2 PPP2R2C TMEM150C VSNL1 SFTPD IL6 FAM171A2 C4BPA TSPAN11 AQP5 SPINK1 CES1 FNDC10 CLCA2 PRSS3 CA3 SLCO1A2 PNMA3 PAEP ENKUR COL1A2 PRR29 FST SLC14A1 TFPI2 LONRF2 PTPRZ1 CLDN5 UBE2C ADAMTS4 MTMR7 GPNMB GPD1 CDH4 CYP24A1 SLC4A1 NRXN1 DRC1 DHRS9 SGPP2 HPN SCNN1D KIT ITK STEAP4 AKR1C2 SFRP1 RIMBP2 OASL SFTPB KRT13 HGD COL4A6 LTB EYS SPAG17 MUC13 RYR3 IGSF10 FBN2 RGMA CFD DTL SLC27A2 FYB2 ABCB1 ACHE SLC11A1 PHACTR3 APOL4 SLPI STAC2 BHMT2 SULT4A1 CXCL2 ARHGEF4 CPLX2 MMP11 CXCL14 ATF3 CCNB2 NDUFS7 CYP2B6 NPPB MMP9 GRIN2A MMRN1 HBB CRABP1 TBX15 KCNH1 ACSL6 ECT2L RTKN2 CCDC141 NAPRT PEBP4 CHGA SERPINB5 GJB6 CLDN18 CALCA KCNT1 ANLN CYP1A1 RRM2 ADGRG6 EPHA7 CXCL17 NEFL CD163 KRT7 ZNF385B CD14 SCGB3A2 KCNS1 MYOCD NEFH CFI ABCG2 CHRNA3 SLAMF7 TMEM59L CPNE4 SYT1 PROC SCEL PTH2R CD79A MET S100A2 GLDC THEM6 GPRC5A KBTBD12 ERAP2 TREM1 DNAI2 SCIN G0S2 S100A1 MMP12 UNC80 IGFBP3 CYP4B1 GRIK3 LGALS12 MMP17 GAP43 PSAT1 ONECUT2 DTHD1 PKD1L2 B3GALT2 CHIT1 CXCL5 L1TD1 SLC1A7 GABRB3 COL6A3 AQP1 CXCL6 CLDN2 UCHL1 CNGA1 NEK2 RGS7BP QPCT KIF1A PLN HFE NCR3LG1 IP6K3 KLHDC7A CLU PTPRN FCGR3B SMIM24 CDHR3 ZBED6 LYVE1 F13A1 SOX11 MUC3A LHFPL4 RET UGT2B4 CHST9 GRIN2C DLK1 SCN2A PRG4 HPCAL4 EDN1 SCAND1 DNAH11 F5 ROPN1L EGR1 LRRC15 SERPINE1 STMN2 OPLAH LYPD6 AQP4 SCN4A SAA2 SOX2 KRT14 NEFM SCGB3A1 PROM1 PPP4R4 ACTG2 METRN KCNQ5 HSPB1 ALPK2 SLC60A1 BPIFA1 AQP7 TOP2A ALOX15B C1orf116 ATP13A4 CNNM1 ECM2 DNAH2 LRP2 LCN2 ARC COL1A1 CFB FNDC1 PCSK1 INA COL11A1 ARMC3 SUSD4 RTN4RL2 TMEM119 DSG3 POF1B PPP1R1B UPK1B ADH7 GPM6A MYO3A SORBS2 ALB PHGDH UGT8 DDX3Y CLDN6 AKR7A3 GADD45G CERKL HBA1 CDHR1 LTF SYT4 CP NEURL1 SH2D5 FCN1 KCNH3 ST6GALNAC1 SYT2 HMGCS2 THBS4 SLC29A4 VCAN SNCG FGFR4 CYP4F11 C6 NGFR PDIA2 COL17A1 ASPHD1 LMO3 GABRA3 HKDC1 GABRP GPR158 PCSK2 MLC1 KANK4 CLEC4F CIDEC TDO2 XDH SPTB LIME1 KRT23 ADM GABBR2 OMD FAM167A IGF2BP3 MZB1 SFN GALNT5 KCNJ10 MAP7D2 SPRR3 CTSE KLK10 SPP1 FABP4 TGFBI PTX3 COL28A1 CXCL1 TGM1 HJURP MS4A1 C4BPB STRA6 CACNG4 SH3RF2 CHI3L2 CXCL9 PENK LVRN COL4A4 DMGDH COL7A1 DOC2A MARVELD2 SELENOP FCGBP HAGHL LAMP3 FSCN1 PTPRT OGDHL MUC5B COL10A1 GBP6 FOXQ1 MUC5AC IL7R JCHAIN LYZ CX3CR1 MMP10 CA2 FBP1 KRT4 CDA THBS1 SLC7A11 FREM2 ERN2 PCSK1N EYA4 ORM1 CA4 ADAM12 L1CAM FPR1 SERPINB3 PLEKHS1 SERPINA1 AQP9 NEB SAMD11 MELTF EPPK1 ABCC2 ABCC3 ELAPOR1 CSF3R IFI44L NR4A1 AKR1B10 RGS6 NECAB1 CTNND2 TRIM55 NETO1 MYB SLC4A11 IGSF9B CCL5 UBD SBSN HLA-DQB1 CDKL2 XK COXFA4L2 CDC20 IL1B RNF128 AGT PEG10 EGR2 CEACAM6 CA10 IL33R PRSS2 EGR3 LIF COL9A1 PLAAT5 DAPL1 COL3A1 CDKL5 DSP VIL1 ANGPTL4 TRIM58 HMGA2 VTCN1 CRYM CACNA2D2 SLC5A9 ZIC1 SCARA5 VTN SPON2 DLGAP1 LRRN3 BIRC5 LRRC32 SACK1A MEGF11 CSTA KCNK5 S100A12 DUOX2 ZMYND10 CACNA1I SFTPA2 S100A8 CAPN8 TTK CADM2 CFAP73 TNNC1 ALAS2 CPAMD8 SPHK1 BMPR1B MUC1 KRT5 SERPINB2 VWA7 FABP7 CRLF1 PTGS2 LRP1B TESC ZNF208 ALOX15 FGL1 CSMD1 DDR2 PCDH19 CACNA1B CILP ZBBX EPHA1 KCNJ15 MEGF10 BMP7 SPAG6 RIMS2 MB TP63 HBA2 SEMA3E ESPN DIRAS2 CPS1 RARRES1 TNS4 SLC39A4 ZFY CLGN SLC34A2 SECTM1 MYBPC1 SLITRK6 CNTN1 IRX2 TSPAN8 ATP6V1B1 ST6GAL2 MSLN LRRN1 MYO18B ABCA13 KCNH2 RNF208 ATP1A2 AEBP1 CA14 CD24 SERPINA5 LEP SLC5A1 PCSK9 DEPDC1 PRAME FOS HES6 CLEC3B CXCL10 SLC38A3 NME3 NMNAT2 ITGB8 HILPDA TNXB NPPA VWA3A WDR72 SOCS3 PCP4L1 VNN1 KLKB1 GREM1 DNAH5 MKI67 GRP DMBT1 PSCA FNIP2 ABCA4 PKP1 SV2C STXBP5L PCDH20 CDO1 CCL20 DPP6 CHGB MXRA5 GSTM1 TMEM63C SERPINA3 TK1 AP3B2 MME RGS1 P2RY1 EYA1 SALL1 PTHLH CYP3A5 CALB1 CITED4 CFAP100 HHLA2 PCP4 RBP4 PIGR AMPH TENM2 SPRR2A MT1G NPTX1 ATP1A3 GDF15 ELF3 MELK SERPINB13 POU2AF1 A2ML1 VIT IL17RB ADH1C AADAC SLITRK4 MUC16 DNAH6 CLDN10 SLC26A9 COMP FRRS1 CAVIN2 SUSD2 SAA1 CLDN1 TUBB4A ENHO HS6ST3 LIPH SLC51A TUBB2B C11orf96 KIF14 WIF1 SLC44A4 VEGFA NOXA1 KDM5D POPDC3 RTN4R CXCL13 BPIFB1 DUSP1 IGLL5 SFTPA1 KLK7 SPRR1B KLB HPR PGCKA1 LRFN4 FGF9 ELAVL2 FUT9 ERMN C2 USP9Y BEX1 KRT17 MMP1 FGFR3 PCK1 KCNE4 FOLR1 S100A9 ITGA2 TFAP2A MYO3B CEL TMEM178B OSMR COL4A3 RIMS4 RECQL4 GRIK2 TFF3 ELOVL6 COL2A1 HK3 ASPN DPYSL4 NKG7 SCGB1A1 FMO5 IRX6 GSTA1 PAX8 SCN3A PI15 CHI3L1 CD36 ETNPPL LRAT DPP4 KRT6B ATRNL1 EPHA10 RELN B4GALNT4 SLCO4A1 MRC1 FGF2 TF ITGA1 ITPKA DDC ELFN2 ERBB4 ALDH1L1 COL8A1 SPOCK3 VSTM2L FKBP5 CCL18 DNAH17 DDN ACKR3 CCL2 CNGB1 WNT11 JUNB SYT13 NFE2 CNTNAP2 ATP10B COL22A1 TMC5 LRRC4B FCGR3A GSTM5 TOGARAM2 PLA2G2A SMOC1 CCR5 TUBB3 CCDC85B TNNT1 MARCO ADGRB1 UTY NTRK2 EGF KRT1 CFTR ENC1 NTS HSD17B13 SFTPC CFP AK5 ACVR1C CACNA1E BAIAP3 FAT2 PCDHGC5 ERICH3 MATK NR4A3 CEMIP HP SACK1B HOPX EIF1AY CXCL8 ESR1 RORC ZIC5 AZGP1 HLA-DQA2 TMPRSS3 HAS3 TEKT1 C1QB STUM ANGPTL7 POU5F1 AREG ECRG4 DCDC2 SCN1A FOSB FSTL4 OLFM4 TFCP2L1 ITGB4 HR KIF19 TRDN GDA COL25A1 SFTA2 SPINK5 POSTN PLIN1 TRAPPC5 APOD OCLN HLA-DQA1 IL1RN GLT1D1 CLDN3 TLR3 MUC4 OXTR CDH12 MMP13 KRT15 ABCC6 RASL11B SYT12 APLNR ITGB3 AQP3 KRT16 APOB CYP1B1 ALDH3A1 TNC VNN2 TFR2 PLA2G7 SLC7A2 FAT3 OGN OLR1 SLC22A3 RRAD FAM81B HLA-DQB2 LYPD3 CDT1 DST FGB AMBP ZNF365 SCG2 MUC20 FBXO2 PLIN4 CEACAM1 TLR2 SELP PLEKHG4B REEP6 RANBP3L ECEL1 CTSV SCUBE3 SFRP2 RHCG ANKRD1 NAPSA SLC16A9 STC1 TENM1 SCGN BMP3 ADARB2 SEZ6L PAX6 CREG2 THNSL2 ADAM23 CALB2 RHPN1 SCD GAD1 PDK4 NPTX2 NT5E TM4SF4 DIO2 EEF1A2 KLK6 ENPEP HLA-DRB5 ADGRF1 TNFRSF11B MSMB AKR1C3 GNG4 GFAP EREG FGG FOXJ1 PON3 PPM1E CHTF18 PGC CFAP157 ZBTB16 KLK11 TRPM8 C7 GPX2 MRAP2 PRODH MFAP5 BCAS1 MLXIPL GNLY SHISA9 CRIPTO IDO1 CNMD TJP3 PRIMA1 IGFBP5 IGFBP2 INHBA DNER DES SFRP4 TNNT3 COL9A2 PARP10 AKR1C1 TMEM184A IGF2BP1 RASD1 GRIA1 LRG1 CLIC6 KRT6A FAXDC2 IGSF11 HSPA6 HMCN1 FAT1 RPS4Y1 BRINP1 FBN3 NSG1 SLC6A15 PTGDS CA12 EMILIN1 COL6A2 NKAIN2 ADH1B PRSS12 TOX3 MTTP JAKMIP3 CST1 ADIPOQ HSPA4L SLC4A4 RASSF6 DSC3 MACF1 PLCH2 LGI3 IER3 NLRP2 GREM2 SIRPB1 FN1 CALML3 KCNH8 GJB2 CRABP2 PPP1R16A TTYH1 ASPM HSPG2 FGA MYH11 SGMS2 KYNU RAB3B NRGN CAMK2B APOA1 TRHDE POLQ RAMP1 CD109 APOE CEACAM5 GZMA PNCK CDHR4 PAPPA2 ISG15 PDZK1IP1 CPXM1 TRIM29 HPGD
Column: ACEL-20-e13280-s008.xlsx-Table_S2_Related_to_Fig_2-Unnamed_1; ACEL-20-e13280-s008.xlsx-Table_S5_Related_to_Fig_3-Unnamed_1; ACEL-20-e13280-s008.xlsx-Table_S6_Related_to_Fig_S6-Unnamed_1; ACEL-20-e13280-s008.xlsx-Table_S6_Related_to_Fig_S6-Unnamed_5
Caption: distribution of total counts among samples, which we used to remove low‐expressing samples (Figure **S1**)  Tables S1 and S12  Click here for additional data file

Genes (949): SPN SRRM4 BPIFB4 NABP1 TRMT9B GNB3 SP110 VNN1 PRPH2 UBAP1L POSTN SAA1 PDE6A EPSTI1 FBP1 PRSS35 TCEAL2 MYBPC1 COL10A1 SLC24A2 SERPINC1 SCD FST STRIP2 UGT1A9 MKI67 FN1 FABP4 PCK1 KRT1 FMN1 SFN SHROOM2 APBB1IP LIME1 TIMP4 PSD RP1L1 CDC20 PLAC8 ISG15 STAT5A MCAM CLCA2 GPR12 CPLX3 KRT6B KANK4 IGLL5 CHD5 ASPA GRIA1 CHRNB2 HLA-DRB5 LRIT3 NIM1K CCL5 NMB CRB2 NTNG1 CDKL2 PKD1L2 MYO7A ALAS2 ABCG4 EFR3B PARP15 CDKN2B TFAP2A SH3GL2 TMC8 TYRP1 GABRA3 SERPINB5 SERINC4 SIRPB1 ABHD12B PLAAT5 RAD54B LIPE CRTAC1 PSD2 ESPN CRX OASL SBSPON BMP7 LIPG C8B SYT9 HLA-DQB2 ANKRD37 CD69 NEUROD4 CASZ1 GHR CXCL8 SLAMF7 PDZK1IP1 TRPM1 CRNN SH2D1A GPM6B SLN IRF1 PLEKHB1 CNDP1 CST1 PTPN7 IRF8 RLBP1 RETSAT RAB3A KRT6A ANPEP KLHDC8A CLEC4F ATP6V1G2 GJB2 TNMD APCS ELMOD1 SLC6A15 MMP19 GPR183 MZB1 PRG2 NFASC SPOCK3 IL16 STAC2 RHO GPM6A ICAM3 SYP CCSER1 JAML DNAH17 RTBDN ADRB2 CAV1 CD28 KLB SNAP25 CES1 CARD16 BCL2A1 CDHR1 KYNU ATP13A4 GPR179 EPHA10 CD300LG COL22A1 OTX2 CAVIN1 PFKFB1 NCF2 LCK DOCK11 KCNJ13 SCAMP5 CCDC136 LRAT PDE6H IKZF1 GRIK1 TNFSF10 FGD3 TFAP2B CCL20 STX3 PDE6B MT3 GUCY2D DGAT2 BMPR1B STAT4 ZNF385A LGALS12 CYTIP SP140L GRAMD1B TRIM36 RD3 GRM6 CASP4 ITGAX KLF8 CSTA STX11 LGALSL ITGB8 CAMSAP1 TMEM215 IL2RA SLC1A5 CCNB2 CD248 EGF RAB41 ASPN SLC16A6 HOXB2 DNAH7 CLMP MAB21L1 SAMD7 FNDC1 KCNJ15 CST7 PSMB9 ITK FAM169A FAIM2 TOX3 GNLY CPXM1 PLEK DOK1 NKG7 RGS9 PTPN13 CRABP1 STK26 PCBP4 RBP4 RGS10 ZMYND19 PCOLCE2 DPYSL5 RP1 GPAM PPP2R2B GMFG MME CA2 CPNE6 CNGA1 GPR158 MAK ZIC1 ACACB TRIM21 PI3 HCAR2 ADGRV1 INA RIMS1 MUC21 THRSP HBB MGARP ORM1 S100A2 MEGF11 CCR7 SLC1A7 IL7R STK35 ASIC2 TTR STEAP1 RGS2 TRAT1 DSCAML1 AMBP SORCS1 NDNF GPD1 HKDC1 IL2RG VSTM2B TMEM237 MLXIPL BCL11B LOX FXYD5 HBM LRRC8C AP3B2 CP KCNJ9 PCP4L1 LAD1 RPGRIP1 COL4A1 MYT1 ADAMTS5 CXCR4 APOBEC3G RBM38 ANKRD33B PRCD CFAP47 IL2RB ITIH3 NPR1 C8A GABRE MYD88 KRT4 IL1RN PRDM1 RDH10 LHFPL3 TOP2A MTCL1 SNCB SCN1A IMPG2 BIN2 KCNC1 IKZF3 GBP5 PRTN3 SELL MFAP3L FGA SCN4A MX2 MYO3B NEFH PDE6C PDE3B DSG3 GPR65 PCBP3 IL32 LRTM1 CCDC80 RASSF5 GPR37L1 LAMA4 S100A14 ARMC9 SAMD11 DENND2D PRF1 GYPC STMN4 CNTNAP4 VAT1L ARHGAP25 ZNF536 FABP1 SELENBP1 RIMS2 DNAH2 GNG3 LTB LIMD2 CACNA1G RGR RASAL3 H4C3 CA1 CELF3 CDKN2C HES1 SCRT1 CD96 CADM1 KCNC2 GSG1 LRIT2 PKLR KNG1 TAGAP NLRC5 SAMD15 LVRN ITIH5 CCDC181 COL3A1 ZNF385B OMG BPIFA1 SPTBN5 HFE CERKL DOCK2 CYP8B1 ANKRD36B COL6A3 CALML3 SV2B OLFM3 LOXL2 BOK KRT3 DLGAP2 ABCG8 GABRG1 GUCA1B DSC3 RBP7 RHOG SPRR1B STK17B MAP2 ADCY1 MSI1 REG3A CNGB1 PTPN6 CD84 MFNG NMI ABCA7 KRT14 FYB1 FGB NRXN3 LEP SIX3 TCF7 ROM1 PSMB8 LSAMP ELSPBP1 EPB42 CD79A ATP8A2 SERPINB3 LNP1 CD48 RUNX3 EPHA5 TNFSF8 HCN1 ARL4D HLA-B RPH3A IKBKE DNAJC6 ARID5A NCF4 HRG TRARG1 SCEL SPINK1 LRIT1 DOK2 TLCD3B IGSF9 AIPL1 UCP2 MIF GAD1 TRIM9 AGTR1 TNFAIP3 BST1 C4BPA SPRR3 SLC12A5 ECEL1 LAIR1 DCST2 LBHD1 PTTG1 GZMA LAMP5 TP63 COL5A2 LCP1 HSD17B13 OSBP2 ICOS SEMA3G ELOVL4 MEGF10 SASH3 MYO3A PCED1B PADI2 ANO3 TNFAIP8 NPVF LUM CATSPER2 AHSP DOK6 CFAP91 CEBPA CNGB3 MMD SH3BGRL3 CD247 CACNA1F GFAP KRT15 DLG4 STK17A DGKA LTF BUB1 ANGPTL3 GPR85 NDC80 MYT1L RHBDL3 TMEM145 MYBL2 FRZB AHSG CDK5R2 ADIPOQ CALB1 SCNN1B STRA6 KRT6C USH2A RRH PTPN22 CRP SAA2 SP100 NRL INS SPARC AURKB NFE2 PENK SKAP1 SPINK5 PDE2A FCN1 CD37 ABCB11 GABRA1 MELK AGXT RBP3 UGT1A1 PCARE SLC17A6 CNTN4 OPN1SW CPA3 SYNPR DAPL1 TMEM108 ALB SGIP1 ANXA2 SCD5 ATP1B2 SRRM3 AKR1C3 SLC7A14 SAG SRPX2 MEOX2 SLC6A6 CRHBP TCEAL5 GRM5 RELB EHD2 GNAT2 VGLL3 CACNG3 CA10 UNC80 PPP1R1A ARHGAP15 TLCD5 GNGT1 ARHGAP9 TNR SEMA7A MBNL3 CAT SEC14L2 NKX2-1 SLC24A1 RGS7 FABP7 TNS4 FKBP11 BPIFB1 SLITRK1 COL15A1 LRRC4C PLK3 IMPG1 CD5 BIRC3 TRH IRAG2 AQP4 OLFM4 COL8A2 PI16 ANO2 SLITRK6 RS1 RAX NEURL1 SLC4A1 SLITRK2 PMAIP1 MPP4 CHRNA3 CYB5R2 ITIH1 CYP4A11 GIMAP7 HSH2D LYZ AADAC CD36 CIDEC ACSL6 EML5 FAM135B ESRRB PLCH2 FRMPD2 PLIN4 LAT ALDOB ASTN1 ATRNL1 ABCA4 PTPRCAP OPCML CPLX4 CABP5 PCP4 FRMPD1 FCMR CDH12 DMBT1 MMP13 MGLL COL12A1 NPY1R UNC119 IGSF11 GNG13 RPE65 DNER APOA2 PHYHIPL PACSIN1 ADAMTS2 ELF1 MYO1G ANGPTL7 PAK5 ARHGDIB ACSM5 KCNB1 CSF3R GRIA4 MFAP5 ARHGAP30 TRPM3 GABRR2 EVI2B ELOVL2 HLA-F GLYAT TMEM131L CMTM7 CORO1A AKR1C2 NEFM GLB1L2 APOB ACADL ADA ENO2 RAX2 TACC3 CTSG TAGLN3 CAMK4 SOX8 RASSF2 CSF2RB NR2E3 LRP2 GPR37 IGSF6 PAQR4 PIK3R5 DUSP2 DAPP1 HBA2 ST6GALNAC2 DRD1 KRT76 NRSN1 CD2 TNFRSF25 MASP2 NETO1 CD3E GUCA1A FCGR3B DEFB119 COL4A2 ARR3 GNGT2 SLC24A4 NR4A2 PEX5L PIWIL1 RNF125 RUNDC3A MS4A1 RDH8 ADH1B RAC2 PRKAR2B FAH SEZ6 GRM1 PIK3CG LAPTM5 ADRA2A BEST1 RBP1 PLEKHG6 KCNJ14 CABP4 ITGAL SLC1A2 AMER2 NFAM1 GIMAP2 SVOP NDP CCN5 ANKRD33 GABRG2 G0S2 PROM1 KRT5 COL1A2 CCDC13 USH1C C16orf54 ADARB2 AOC3 OVCH2 JUNB DIRAS2 SELPLG SERPINB13 TMEM154 CLUL1 TENT5C CTSS HYDIN PVALB P2RY8 ANGPTL2 CYP3A5 CD53 MINAR1 CD52 LCP2 SLC8A3 DLGAP5 SLC6A14 SCGB3A2 LEF1 RDH12 LHX2 PARVG PTH2R PNPLA2 TULP1 CACNG2 CTSW CEND1 APOL6 CFAP65 LSP1 KRT16 CLEC2B ACVR1C GPIHBP1 ECM2 BANK1 GPR137C GRIA2 NTNG2 TAL1 RHOH EML6 STXBP5L CSF2RA ONECUT2 CRB1 LRTM2 ADAM12 BHMT2 NLRP1 PCDH15 GABRG3 SNAP91 PLCD4 PPARG COL17A1 PPM1E PMEL GNAT1 TIGD4 BTK NEFL CHIT1 RORB GUCY2F MGST1 GUCA1C AREG DSCAM PDC FZD4 NR2E1 WDR17 ATP2B3 ABCG5 HBD KCNH8 NGFR MDGA2 FSTL5 TSC22D3 COL28A1 RCVRN TESPA1 MMP9 FBLN2 OPN1LW CACNA2D4 FUT3 HPCA GABRR1 PROC SAMD9 GBP6 EYS CASP8 IL27RA CTSE PIK3IP1 VSX1 FGR PDE6G B2M ANXA1 TRAF3IP3 CADPS MYO1F ASPM BTNL9 PTPRC AMER3 AQP7 LIX1 SLC4A5 RSKR ACAP1 ITGB2 MOK SULF1 MEOX1 CLVS2 GRK1 NCKAP1L CASP1 CHRNA4 HBA1 IFIT2 PTGER4 RRM2 SLC39A12 BICDL1 SBSN P2RY10 TAFA3 LYPD3 TMEM196 PTGER3 WIF1 CLEC2D SMIM24 LGALS1 GRIK3 PRSS2 COL1A1 COL4A3 KCNJ10 SSX2IP NFKBIA NEUROD1 COL2A1 VSX2 ZC3H12A ITGB7 CTNNA2 SLC4A10 GYG2 VSTM2A PLIN1 PPEF2 MCUB ST18 IL10RA ZAP70 SLC19A3 ISG20 S100A4 CSPG5 TBC1D10C REEP6 HOXB3 CD6 KCNV2 HCST UNC13C PRTG TBX15 KRT13 SPRR2A SLC17A7 FGG AIFM2 NECTIN4 NXNL1 RGS9BP NRG3 CIDEA DDC ILDR2 NSG2 FAM161A SYT1 SV2C DPT CD3D PPFIA2
Column: ACEL-20-e13280-s008.xlsx-Table_S2_Related_to_Fig_2-Unnamed_2
Caption: distribution of total counts among samples, which we used to remove low‐expressing samples (Figure **S1**)  Tables S1 and S12  Click here for additional data file

Genes (244): INA CD79A PLAAT5 LYZ KYNU KRT16 COL3A1 SLC1A7 VNN1 AKR1C2 CCNB2 CXCL8 CSF3R CHRNA3 JUNB AREG LGALS12 PKD1L2 KCNH8 PTH2R LRP2 PDZK1IP1 AADAC MMP13 CES1 FGG PCP4L1 SCD CD36 KRT6B SPINK1 BMP7 SCN4A FCN1 GPR158 BMPR1B RBP4 MKI67 CTSE SPRR2A REEP6 AMBP DMBT1 KRT14 LVRN COL10A1 KRT6C NKG7 OLFM4 CP DNAH17 LTF GPM6A GPD1 SLC6A15 SPRR1B SERPINB5 SFN MYO3A S100A2 TOX3 DNER CSTA TBX15 SV2C TOP2A COL4A3 PROC FN1 ZNF385B CCL20 ADH1B FST SLITRK6 SAA1 ACVR1C SMIM24 KCNJ10 IL1RN RIMS2 PI3 FGB SBSN BHMT2 HFE MELK ADARB2 KRT6A WIF1 DSC3 COL1A1 CALML3 CHIT1 STXBP5L NEFH STAC2 CNGA1 SPRR3 CRABP1 DAPL1 MYO3B PCK1 SPOCK3 PENK AQP7 NFE2 KRT4 COL1A2 AP3B2 MMP9 MYBPC1 PI16 ZIC1 ITGB8 GBP6 GRIK3 GFAP SCGB3A2 SAA2 SCEL KCNJ15 APOB HBA1 ATP13A4 SLAMF7 COL22A1 COL2A1 SAMD11 KRT5 C4BPA KANK4 HSD17B13 FCGR3B IGSF11 AKR1C3 SYT1 EPHA10 ESPN PLIN1 KLB BPIFA1 UNC80 TNS4 LIME1 SPINK5 CDC20 CA10 COL17A1 HLA-DQB2 LEP SLC4A1 HBA2 AQP4 FABP7 MS4A1 ASPM ORM1 MEGF11 OASL EGF NGFR ISG15 PPM1E MEGF10 CYP3A5 CIDEC FABP4 CALB1 CDHR1 PRSS2 CST1 CLCA2 DSG3 HBB ALB KRT15 ASPN COL28A1 GAD1 ECM2 IGLL5 FGA FBP1 PLIN4 LYPD3 CNGB1 TFAP2A ADIPOQ HKDC1 BPIFB1 PLCH2 ITK DIRAS2 PCP4 SERPINB3 ONECUT2 CERKL CPXM1 CLEC4F GJB2 LTB NEURL1 DNAH2 MLXIPL FNDC1 IL7R GRIA1 NEFL G0S2 KRT13 HLA-DRB5 SIRPB1 MFAP5 KRT1 GABRA3 NEFM ECEL1 EYS ADAM12 COL6A3 STRA6 DDC MZB1 MME RRM2 ANGPTL7 TP63 ABCA4 ATRNL1 SCN1A CCL5 CDH12 LRAT SERPINB13 ALAS2 GZMA NETO1 PROM1 ACSL6 CA2 CDKL2 GNLY POSTN MYBL2
Column: ACEL-20-e13280-s008.xlsx-Table_S2_Related_to_Fig_2-Unnamed_3
Caption: distribution of total counts among samples, which we used to remove low‐expressing samples (Figure **S1**)  Tables S1 and S12  Click here for additional data file

Genes (722): CNGB3 GPR137C GUCA1A PIWIL1 COL4A4 SPAG8 ADCY1 KCNC3 RGS9BP TNR NPVF PLXDC1 PRKCA LRRIQ1 SAMD5 CSPG5 VAT1L RIMS1 RHPN2 SARM1 STMN4 SLC4A5 KIAA1614 RCVRN GIPC3 KATNIP CEND1 PLCH1 LGI3 TYRP1 MAST1 CCDC13 SCGB3A2 SSX2IP RPS6KA6 CASKIN1 CFAP43 FAIM2 FSTL5 LRTM1 CP SHANK1 SLC4A7 COL28A1 KCNJ14 VASH1 ANKRD33B LGALSL NRXN3 GNAT2 GUCY2D LRIT1 FAM135B KCNIP4 PAQR4 GABRA1 RGR TULP1 SLC39A12 TIGD4 GPR85 TMEM237 RPGRIP1 TRIM36 EYS REEP6 OPALIN JAKMIP1 SVOP SLC6A6 SLITRK6 VTN PLPP2 FRMPD4 AHCYL2 CACNA2D4 RS1 MSI1 PENK RDH12 MINAR1 DNAH7 SHROOM2 SLC24A4 RP1L1 NRXN2 SULT4A1 RBP3 UBAP1L SAG GNGT2 OPN1SW OMG ESRRB MCF2L2 FRMD5 SLC2A12 SIX3 CKB DIRAS2 ELMOD1 MAP7 IGSF11 SCD5 GPR158 ITGB8 RASSF2 SH3GL2 RBP1 KCNJ9 VSX2 KCNMA1 RAX2 DNAH2 DNALI1 GUCY2F LBHD1 B3GAT1 ATP6V1G2 DPP6 CDKL2 GRIK3 HOOK1 FSD1L DRD1 ARL4D SFTPC ST8SIA3 PNCK EML6 STAC2 PRSS35 NKX2-1 AP3B2 FOXG1 BCO2 RARB UNC79 NKAIN2 VEGFA MLC1 TMEM215 ERC2 SORCS2 VSTM2A GRIK2 DNAJC6 PCARE LZTS3 NALCN EFR3B KCNC2 DPYSL5 SLC24A2 PDE6C LY6H DOK6 STK33 EFCAB6 SLC15A2 DRC3 AQP4 KCNJ3 GNAO1 SOX10 SCN8A PCSK2 ABCG4 COL2A1 MDH1B SLC2A1 HSPA4L MEGF11 MAK SMIM24 RLBP1 SULF1 KCNJ13 IMPG2 STRA6 THSD7B SLC16A6 RIBC1 BMP7 ZIC1 PTPN13 SLC6A15 COL10A1 AMER3 GPM6B ARMC9 TCEAL5 ANGPTL7 MYO3A GPR12 ARL3 GABRB2 NDP PACSIN1 SLC16A3 LIPG ATP2B3 SERINC4 NEUROD4 CHRNB2 CHRNA4 ZNF385B ARL6 GNB3 BICDL1 SLC1A2 TLCD5 KCNAB3 PDE6A CNTNAP4 LRP2 CFAP91 PCP4 LRTM2 CABP5 LRIT2 GFAP TRPM3 CA2 ATP1B2 AIFM3 SLC22A17 MTMR7 MIF TAGLN3 PHYHIPL WIF1 SNCB PNMA8A GNG13 GSG1 DRP2 RALGPS2 MATCAP2 PROM1 PPM1E OTX2 SH3GL3 ACSL6 ELOVL4 PRELID2 TMEM98 DSCAM PHF24 CADPS CFAP54 GRIA4 HCN1 GPR37 PRCD SH3TC2 LAMP5 CHRNA3 COL9A1 CACNA1D ACTL6B ENO2 AMER2 GPR160 PSD2 COL22A1 SLC12A5 SLITRK2 DDX25 AMPH MAP2 BRINP2 CCK VSX1 SLC4A8 OPCML TTBK1 FMN2 GRM1 PPEF2 STX3 SCN2A SV2B NPTX1 LIX1 GNAT1 SRRM4 SLC24A1 DPF3 GLB1L2 RASGRF1 CHD5 CYB5R2 FAXC RAB3A RXRG MTCL1 SRRM3 SLC6A17 ELOVL2 MAP6 RHBDL3 KCNJ10 LRRC39 LRAT CCDC181 FAM171B GRIA1 ELSPBP1 PARD6B GRAMD1C KRT222 GPM6A NRIP3 RIMS2 GABRG2 HYDIN ST6GALNAC2 PLCH2 TRH RDH10 TLCD3B TSNAXIP1 ELAVL3 DNAI1 CBLN2 NAPB ZFR2 GNGT1 HPCA UNC13C DIPK1C CADM3 GRAMD1B MYT1L TMEM196 ZSWIM5 RTBDN GPRIN1 KCNV2 NEUROD1 CNGB1 TRMT9B TFAP2B ESRRG BSN KIF5A MYO5B NETO1 PCDHAC2 BEST1 MAPK8IP2 PRUNE2 TEX9 FMN1 PAX6 L1CAM CDHR1 PIH1D2 GPR37L1 EPHA7 ELAVL4 STK35 CRB2 PPP4R4 HES1 RHO SLC35F1 MPP4 KSR2 CELF5 SLC6A9 KCNC1 C11orf87 SAMD14 LRIT3 BRSK2 GABRG3 MT3 TGFB2 ECEL1 PRDM8 PSD GPR179 GNB5 CRABP1 OSBP2 ROBO2 GRM5 PMEL PRAME PDE6B SAMD11 ELAVL2 SLC7A14 USP2 NTNG2 PVALB CDH12 PLEKHB1 STXBP5L CNTN4 PAEP GABRR2 NEURL1 MOK OGDHL CCDC136 CC2D2A DPP10 ZMYND19 GNG3 TMEM35A CATSPER2 CNTN1 KCNH8 CPLX2 SRGAP3 ASTN1 ARK2C CLVS2 DAPL1 PPP2R2B MPPED1 PMP2 DNAH17 SYT1 GRM6 SLC17A6 GRK1 TUB GDF11 CFAP47 ENPP5 SLC60A1 RAB26 FSTL4 NOL4 SOX8 NR2E3 WHRN KLHDC8A DLG4 SAMD15 CNNM1 DNER TRIM9 GABRA3 TMEM59L EML5 CDS1 OVCH2 SEMA7A MGARP NSG1 MDGA2 PCYT1B CACNA1G NGFR FAM222A SPTBN5 GABRR1 EPHA5 SLC23A2 LSAMP CLUL1 PDE6H CPLX4 RSKR ONECUT2 ROS1 TCEAL2 FOLR1 ATRNL1 ISL1 TMEM232 INTU TMEM130 RD3 ABHD12B FAM227A ANO2 NIM1K PNMA2 TMEM179 PRTG ARR3 OLR1 NR2E1 LRP2BP INA WSCD2 NEUROD2 ZNF536 OLFM3 RALYL MYO3B LYPD6 PPFIA2 SPTBN2 C1QTNF3 NDNF ANKRD33 VOPP1 CACNG3 ATCAY UNC119 KIRREL3 GUCA1B SEZ6 RORB NFASC NEFM GRIN1 CABP4 CELF3 MAGI3 DNAAF1 GAD1 STMN2 CRX GABRD NEFH TFAP2A NXNL1 SNAP91 CA14 FABP7 SCRT1 SFTPA2 UNC13A SYNGR1 TMEFF2 SYN1 DCST2 ILDR2 RAB41 SGIP1 SLC17A7 CADM1 ZNF385A ABCA4 RPH3A EGF PCBP3 CRB1 ATP13A4 TMEM132A RDH8 NBEA ADARB2 COL8A2 PI16 PCP4L1 HECW1 ATP6V1B1 FAM161A RGS9 LRRTM4 ADGRB3 GABBR2 ADAMTS3 RAD54B SLN CNNM4 CCDC85C MFAP3L RRH HKDC1 ADGRV1 CNGA1 TMEM145 PRPH2 COL4A3 VSTM2B CRTAC1 PDC CELF4 PADI2 ADGRL3 SLC4A10 IGSF9 SPOCK3 SLC8A3 PTH2R RYR1 SYT9 TAFA3 LAPTM4B GRIA2 DDC ST6GALNAC5 DIO2 CNDP1 DLG2 TRNP1 COL9A2 SHISAL1 NRL HS3ST4 CDK5R2 PSRC1 MYO7A CAMSAP1 NRG3 SYNPR MEGF10 ESPN PAK5 GALNT9 DOC2B CALB1 DNAI7 FRZB CFAP65 SCN1A STRIP2 ELFN2 USH1C NT5E GRIK1 LHX2 SFTPA1 LHFPL3 TMEM151A MSI2 RPE65 SNAP25 PDE6G GOLGA7B CLCN4 FAM169A UNC80 MAP7D2 EPHA10 DSCAML1 WDR17 MYRF ABCA7 SORCS1 APLP1 TRPM1 NTNG1 LRRC4C CLEC4F PEX5L SBSPON SLC1A7 NSG2 LNP1 CCSER1 RAX SYP PLCD4 AIPL1 USH2A LHFPL4 CPLX3 UBE2QL1 TMCC2 PFKFB2 TMEM108 SLITRK1 DEFB119 BMPR1B MYT1 SV2A CERKL BEX1 NEFL HSPA6 MAB21L1 FUT3 TPD52 SLITRK5 ST18 CPNE6 OPN1LW PRIMA1 IMPG1 PTN ANKRD37 TTR CACNA1A TOX3 SYT4 GABRG1 CNTNAP2 ATP1A3 SV2C SAMD7 DGKB PCBP4 FRMPD2 CTNNA2 CACNG2 CACNA1F KCNB1 PLEKHH1 NRSN1 PDPN PCDH15 LPCAT1 GUCA1C ATP8A2 ASIC2 RIMKLA RGS7 RUNDC3A SCAMP5 CASZ1 CA10 CSRNP3 COX20 RSPH1 RP1 RIMBP2 SEC14L2 DLGAP2 GRIA3 FRMPD1 ROM1
Column: ACEL-20-e13280-s008.xlsx-Table_S3_Related_to_Fig_S4-Unnamed_1
Caption: distribution of total counts among samples, which we used to remove low‐expressing samples (Figure **S1**)  Tables S1 and S12  Click here for additional data file

Genes (644): FCGR3B FGG ANO9 CD3E TAGAP PSMB8 JCHAIN KIF20B IL2RA TSC22D3 SH2D1A BTK B2M MAL PPP1R1B CD69 ETS1 ITGAL MLXIPL RUNX3 GLYCTK BHMT2 GABRE SCEL CLMP ZNF430 CD96 SIRPB1 TRARG1 POSTN AIFM2 BCL11B CYP4A11 CSF3R NMB PCOLCE2 RNF166 LRRC8C SRGN PLAC8 C9orf78 A2ML1 CSTA SFN RNASET2 RHOG PPP1R16B MMP12 DOK2 TESPA1 CD53 TMSB4X FMNL1 ABCB11 LILRB3 AADAC DENND1C DENND2D LSP1 PPARG CD68 FZD4 PPP1R1A CASP4 ORAI1 SH3BGRL3 HBA1 GBP6 PLEKHG6 NR4A2 SACK1A IKZF1 IGSF6 HCST SIX1 ACAP1 CLCA2 CXCL8 TRABD CES1 FKBP11 IL2RG STX11 HRG CMTM7 SERTAD1 ARHGEF15 COL4A1 OASL PLEK PRSS1 FGA INS RILPL2 PIK3IP1 CD5 GZMA P2RY8 DGAT2 ZAP70 GNG2 MS4A1 MYO1F RTKN2 HLA-DMA FGL2 BPIFA1 LOX CCDC80 HCAR2 NLRC5 BCL3 DBF4 PARP15 TIMP4 PRR5 PARVG AKR1C3 LAPTM5 CST7 CD2 SIVA1 PLK3 RASAL3 ARID5A S100A14 LAT IGFLR1 CYTIP HSD17B13 KRT5 CIDEA CD36 CAVIN1 CYP3A5 NCBP2AS2 KRT13 ITIH1 GYPC TMPRSS2 CIB1 MCAM CHRDL1 TMEM131L NCF4 ITGAX PSMB9 GPIHBP1 BCL2A1 ALAS2 PTPRC LYPD3 GPSM3 COL4A2 GLYAT IER2 MZB1 IL16 SERPINC1 IGLL5 SELL HBB DEF6 TACSTD2 APLNR NFAM1 GPC3 TMC8 AOC3 PTPRCAP HAUS3 CRHBP LIME1 MBNL3 TRAF3IP3 FOS LTF SAMD9 S100A2 KRT3 HOXB2 CASP1 AMBP AGPAT2 ITGB7 KNG1 NR1H3 ABCG5 RELB MX2 HBD GYG2 EVPL SAA2 FGL1 ZC3HAV1 MPEG1 MMD RNF125 GPR183 PRDM1 NLRC3 ABCG8 CDKN2C HSH2D PLIN4 LEF1 KRT16 DSG3 CD247 TBX15 TGM1 PLAAT5 ASS1 KLF6 LAMA4 CDKN2D ASPA CLEC2D IL27RA CPA1 AR TSHZ2 JUNB G0S2 COL17A1 SCD CALB2 ORM1 STEAP1 LYZ RASSF5 KRT6B DMBT1 SPRR3 ARRDC2 THRSP TNFSF8 IFITM1 FYB1 WNT11 NPY1R LST1 ADAM12 IFI44 SERPINB3 PLIN1 SRPX2 ARHGAP15 GIMAP2 CALML3 CHIT1 PIK3CG C4BPA SPINK5 LIPE HLA-DRB1 HLA-DQB2 CD3D NINJ1 HLA-B ACADL PPP2R1B TREX1 PCED1B TRAT1 PLA2G1B ACVR1C CPA3 CCN5 ACSM5 ITIH5 KRT14 SPRR1B RETSAT HFE GPAM APOA2 TMEM184A CEBPA EBF1 NECTIN4 CD48 TRIM59 ADRA2A NFKBIA MYO1G IFIT2 LAIR1 CSF2RA RHOH COL15A1 SBSN KRT1 SLC19A3 GCHFR MPZL3 LCP2 ICAM3 JAML KRT6A FCN1 CTSS H4C3 NMI XAF1 ANKRD36B SAA1 ADGRE5 KRT17 CEL CSF2RB OAS1 TNFSF13B FXYD5 NABP1 SELENBP1 ZFP36 SP100 RBP4 NDC80 CCDC3 FBLN7 AQP7 KRT4 DOCK2 AGTR1 IL1RN TYMP DOCK11 DUSP2 ADAMTS2 SCAND1 SASH3 IL10RA LILRB2 PRKCQ TMEM154 HCLS1 ADH7 TCF7 CELA3A SP110 PFKFB1 BPIFB4 HOXB3 EGFL6 RGS10 RGS2 RAB7B LCN2 LCK UCP2 ABCC6 USP18 CAT IKZF3 IFI30 LPAR2 CORO1A KCNA3 BST2 BIN2 MASP2 KRT6C COL3A1 LGALS12 SERPINB13 NLRP1 CXCL10 PKD1L2 PTGER3 KRT76 P2RY10 APOL6 SLA PDE2A PRKAR2B MUC21 NFE2 AGXT PDE3B MME ALDOB COL6A3 ANXA2 PTPN6 CHIC2 ARHGDIB SLC1A5 FAH REG3A HSD11B1 FOXP1 STK10 GIMAP7 ANO3 CLPS ZNF394 BPIFB1 PPP1R15A KRT7 CRIP1 PDE1B VGLL3 FERMT3 BTNL9 RPS4Y1 SERPINB5 HLA-A FGD3 PRKCH MMP19 HBM TENT5C BIRC3 CD34 GIMAP1 CRP TRIM29 APBB1IP PTPN22 SLAMF7 IL17RE TBC1D10C CD83 EPSTI1 DGKA BANK1 CD52 GBP5 COL1A1 FCMR ZFY HBA2 CD84 PTGER4 MED30 FABP1 MGST1 CLEC2B SPINK1 KCNN4 ASPNAT CXCR4 AHSG TMEM132C ADIPOQ LEP ADRB2 GPR65 HK3 SLC6A14 PRKCD RGS1 ELMOD3 PTPN7 MYD88 ARHGAP30 ANGPTL3 TCIRG1 ADA CRNN SLIT3 TMC6 MMP9 RBM38 CXCL17 RNASE4 CDC42SE2 PCK1 EPB42 DPT CCL5 HLA-DMB CD37 TNFSF10 DSC3 ITK SYTL1 OLFM4 S100A4 TNFRSF25 FBLN2 S100B CD6 CIDEC LOXL2 GHR PPY GJB2 PTTG1 INPP5D TMPRSS4 MYO1C RSPO3 ACACB GPD1 IRF1 RBP7 ANGPTL2 MEOX1 CD248 PECR CD28 PNPLA2 ICOS ECM2 ADCY7 DAPP1 ZDHHC12 SVEP1 ZC3H12A DOK1 CTSG SLC4A1 DDR2 TNFAIP3 DDX39A ITIH3 ARHGAP9 OAS2 NCF2 GMFG ITGB2 PFKFB3 BST1 NCKAP1L MEOX2 RASGRP2 LIMD2 STK26 IRAG2 MFAP5 IL32 CASP8 PI3 KLF8 RASA3 AOAH PRG2 UTY CTSW NPR3 BAZ1A IL2RB IL7R COL5A2 ANGPT1 SKAP1 FBP1 EMP1 KLK11 SP140L CYP8B1 KLB UBA7 BOK CA1 SPARC CD300LG PDZK1IP1 CD79A HLA-F TNMD NPR1 PIK3R5 GLIPR2 GNLY SCNN1B SPN NKG7 COL1A2 STAT4 ADH1B EMP3 LVRN ISG15 ANXA1 STK17B PKLR MFNG SCN4A FAT2 ALB ANPEP CCR5 SPRR2A STK17A LAMB3 APOBEC3G LAD1 FABP4 ELF1 CAVIN2 CAV1 ARHGAP25 VNN1 EVI2B ADAMTS5 IRF8 KRT15 TNFAIP8 PRSS2 ISG20 RAC2 SDC1 CDKN2B CAMK4 CYTH4 STAT5A CARD16 COL12A1 HLA-DRB5 C16orf54 CCR7 IKBKE TFR2 TRIM21 LGALS1 SEMA3G AQP3 ERAP2 TNFRSF1B TP63 AHSP MGLL TNS4 TSPO PRF1 CD8A PMAIP1 RCL1 KRT19 FGR LCP1 MCUB LTB EHD2 MMP13 KANK4 SAMSN1 SELPLG ELF4
Column: ACEL-20-e13280-s008.xlsx-Table_S3_Related_to_Fig_S4-Unnamed_2
Caption: distribution of total counts among samples, which we used to remove low‐expressing samples (Figure **S1**)  Tables S1 and S12  Click here for additional data file

Genes (601): ESPN PEX5L TNR ANKRD37 NEUROD4 RUNDC3A CLEC4F CDH20 KIF5C PTPRN DLGAP2 NFASC STX1B ISL1 EML6 PCARE SLC6A17 NPVF NDP LRTM2 GRM5 SYP ELOVL4 CACNA2D4 SCN2A SLC6A15 GUCY2D GPX3 CASZ1 SGIP1 CNTNAP4 REEP6 ARPP21 FUT9 DDN PCBP3 SERPINC1 CLVS2 DLG4 ELAVL3 CASKIN1 MAG IQSEC3 CACNG3 RORB ETNPPL NKAIN3 KCNMA1 FMN1 LMTK1 PCDH9 CACNG2 DEFB119 DDX3Y RALYL DSCAML1 NIM1K ABCG4 MFAP3L SLC1A2 H4C3 ZMYND19 VSTM2B SH3TC2 SLC12A5 B3GAT1 FRMPD2 SLC24A4 TF ELMOD1 RDH12 GPM6B CELF4 ADGRV1 GNGT1 BCAN MTTP SHANK1 LIX1 GFAP NCAN SLC8A3 SLC17A6 GRIN1 DGKE MINAR1 NEUROD2 CLEC2L GUCY2F WSCD2 RCVRN FAM171B PHYHIPL CACNA1A USH1C CPLX2 RIMS2 RGR SAMD11 RPH3A TMEM179 SOX10 GRK1 CUBN ASTN1 LRIT1 GPR37L1 KCNC1 VSTM2A LRTM1 LRFN5 SLC8A2 PAPPA2 SPRR2A GNAT1 TRIM9 DPYSL5 THSD7B ANO2 ATRNL1 LRIT3 NRCAM NGFR ARR3 FRZB NEURL1 GNG3 PLP1 DRP2 HS3ST4 NEFM CABP1 DRD1 KSR2 MOK NOL4 FAM163B AMER3 PSD RBP3 LBHD1 SLC16A6 MYRIP MAPK8IP2 ELSPBP1 CNNM1 GPR137C SCRT1 SAMD15 BEST1 PSD2 KDM5D RDH8 SLC17A7 CACNA1B USP9Y ZNF483 NRXN2 SYNPR APC2 RS1 CCK PPP2R2B CHRM1 SYT9 SNCB UNC79 SLC24A1 KCNJ10 AMPH PHF24 SRRM4 ZNF536 KIF5A MCF2L2 CCDC136 BSN CADM2 CRB1 HS6ST3 SCN3B UNC80 FRMPD4 TTR LGI3 KCNT1 SLC6A7 CRB2 GABRG1 CADM3 GC UNC13A DGKI SULT4A1 AP3B2 CC2D2A RIMBP2 FOXG1 SORCS1 CP FAM169A CNDP1 GRIK1 RIMS1 TBR1 GABRG2 CA10 PACSIN1 ELOVL2 CACNA1I ATP6V1G2 TRPM3 GPM6A GABRG3 SLC39A12 PCLO MYT1L HKDC1 TUBB4A RHBDL3 DGKB PIANP SOWAHA RSKR CAMSAP1 GNAT2 CPLX4 PAK5 ATP1B2 TTC39C CACNG8 CACNA1G LRRC4C PIWIL1 ACTL6B STXBP5L ELAVL4 TAFA3 KIRREL3 PRCD KCNIP4 ATCAY TIGD4 NAPB LRP2 HCN1 RP1 MPP4 GRIN2A RTBDN NRXN3 ACSL6 CPLX3 MYO3B NR2E1 HK2 OLFM3 CLUL1 SHC3 HTR2A TTYH1 TRMT9B PRPH2 KCNC2 IGSF11 ASIC2 FMN2 LRP1B DNM3 STX3 TRPM1 CPNE6 PLCD4 CA2 CALB2 SNAP91 FBXL16 NTNG1 HAPLN4 ANKRD33B MAK GDF10 SLC4A10 COL4A3 AMER2 SYN2 OPALIN CTNNA2 WDR17 MOG KCNJ14 GPR37 RP1L1 GLB1L2 LRIT2 SBSPON EGFLAM MPPED1 RAX2 CDH22 KCNJ9 ABCA4 ADGRB3 TTBK1 CNGB3 GABRA1 STARD9 GNB3 STMN4 GABRR1 ASPNAT TULP1 FAIM RD3 CNTN2 AK5 KCNA2 CABP4 HPCAL4 RNF182 KLHL14 ECEL1 DNAJC6 SAG PVALB TCEAL2 PMP2 CDH12 CRX KCNN1 GPR179 OTX2 ZIC1 GPR26 CHRNA3 MT3 EMX2 SERPINA5 TMEM196 DSCAM OPN1SW RPE65 CELF5 PHYHIP LHX2 CNGB1 COL25A1 GRM3 MYO3A TCEAL5 UNC5A NMUR1 KIAA1549L SLC25A18 GAD1 CNGA1 GPR158 ANKS1B ANKRD36 ELAVL2 NRXN1 GRIA4 GRM6 LRRTM4 PPEF2 MAST1 DLGAP1 NETO1 SCAMP5 ANKRD33 MRO FABP1 JAKMIP1 CATSPER2 CNKSR2 ONECUT2 ANGPTL7 ADCYAP1R1 DCST2 CRABP1 VSX1 STMN2 IMPG1 GAD2 KLHDC8A PTH2R IGSF9 CALY MSI1 SLC24A2 CAMK2A RAB41 MYO7A ATP8A2 MAB21L1 IMPG2 VSX2 PAX6 GIPC3 CACNA1F SYN1 SLC38A3 KCNV2 UBAP1L ADCY1 OSBP2 NXNL1 KIAA1614 SCN8A MAP1B ST8SIA3 PDE6H CAMK1G UNC13C USH2A ZFHX4 SEZ6L BRSK2 POU3F3 KCNJ13 TRH ANK2 ATP2B2 SIX3 AIPL1 ILDR2 CABP5 TMEM215 LRRTM2 KCTD16 CACNA1E GALNT9 MAP2 GRAMD1B GABBR2 GRP GABRR2 GRIA1 OLIG1 FAM161A EPB41L2 CHRNB2 KCNH1 PRSS35 ERMN RAB3A INA EYS KCNA1 MAPT NRG3 MDGA2 KRT222 NEFL RNF157 CDHR1 APCS NRL PDE6C SHISA7 FRMPD1 CUX2 RGS9BP SLC6A1 GRIA3 EPHA5 RHO ABHD12B FAIM2 CHRNA4 CBLN2 PEG3 RGS9 ATP2B3 JPH4 STAC2 RPGRIP1 LHFPL3 DIRAS2 BHLHE41 RLBP1 ADARB2 SEZ6 ROM1 GNGT2 GRIA2 ERC2 CHD5 CDK5R2 SV2C PPFIA2 GNAO1 GNG13 PPM1E CSRNP3 HAPLN2 OMG DLK1 UTY HECW1 MGARP SPTBN5 OPN1LW MGAT5B SLITRK1 MYT1 RTN1 CPLX1 OPCML SYT1 DLGAP3 CNTN4 SAMD7 SLITRK2 BTBD8 DOCK3 BRINP2 PRSS2 AGXT GUCA1B STK35 KCNS1 PCBP4 KCNJ3 SNAP25 PCDH10 PCDH15 DLG2 KIF1A TMEM237 TAGLN3 REG1A CREG2 CEND1 NR2E3 SLC7A14 LRRC4B PDE6A GUCA1A PLEKHB1 GSG1 PROM1 TMEM37 SH3GL3 TMEM132C G6PC2 ENO2 RBFOX3 ZNF365 SV2B PNMA8B SLC1A3 ST18 FAM135B CADPS FSTL5 SLC4A5 PDE6B PADI2 OVCH2 TTLL7 UNC119 SCN1A TMEM151A SPTBN4 APLP1 DNM1 HPCA NYAP1 PDC NTNG2 TLCD3B NRGN NRSN1 CTNND2 MBP SERINC4 C11orf87 GRIK3 DPP6 SH3GL2 C1QL3 VAT1L RRH EML5 GPR12 SLC6A6 SPRR3 TMEM145 SPOCK3 TMEFF2 GABRB2 MOBP RAX KCNB1 SVOP PDE6G HEPACAM RGS7 CCDC13 ZFY
Column: ACEL-20-e13280-s008.xlsx-Table_S3_Related_to_Fig_S4-Unnamed_3
Caption: distribution of total counts among samples, which we used to remove low‐expressing samples (Figure **S1**)  Tables S1 and S12  Click here for additional data file

Paper: PMC7811842 (part 1 of 7)
